Source: Rummagene, which extracts columns of genes from supplementary tables. Genes are given as human symbols even where the study used another organism, and not in the table's order.

Genes (36): ZNF423 FOXJ2 EBF1 SIN3A DBP FOXN4 HOXA5 NF1 YY1 REST ARID3C RFX2 CREB1 FOXM1 NFKB1 SOX14 CLK1 ZFY ARID3A E2F3 ZBTB18 RXRA TEAD4 KLF5 OSR1 GCM1 GATA5 GTF3C2 ESR1 ALX4 PAX4 CRX ZBED1 TEAD1 PRRX1 HOXB4
Column: FEB4-11-833.nxml--Hub_genes_source
Caption: Table **2**  The top 20 TFs of hub genes in key modules. NES, normalised enrichment scoreBrown moduleSIN3ACRXPAX4SOX14ZFYALX4FOXM1FOXJ2GTF3C2KLF5ZBED1ZNF423RXRAARID3CARID3AYY1NF1E2F3E1V4Turquoise moduleRESTESR1EBF1CREB1HOXB4OSR1TEAD4CLK1RFX2GCM1HOXA5PRRX1DBPZBTB18NFKB1FOXN4GATA5TEAD1

Paper: PMC7931238
